Paper: PMC9673420
Source: Rummagene, which extracts columns of genes from supplementary tables. Genes are given as human symbols even where the study used another organism, and not in the table's order.

Column: 13104_2022_Article_6210.nxml--Gene
Caption: consists of one table filterable by trace element, protein, pathway and BP terms. Figure **1**  Comparative analysis of multiple trace element-interacting genesKDM6BKRASPABPC1PDE5APLK1POLIPOLLPOLMPOLR2APPIP5K2PRIM1PRKCIRAB5ARANRPS27ASAMHD1SMYD3SYT1UBBUHRF1WRNZCCHC6
Genes (22): ADAMTS1, ALDH2, APP, B2M, BPHL, CD59, DPP3, DUT, EGFR, EPRS1, FDFT1, FDPS, FTH1, FTO, HAGH, HDAC8, PDE4B, POLB, POLH, SNRPA, SOD1, UBC

Column: 13104_2022_Article_6210.nxml--Gene_1
Genes (22): KDM6B, KRAS, PABPC1, PDE5A, PLK1, POLI, POLL, POLM, POLR2A, PPIP5K2, PRIM1, PRKCI, RAB5A, RAN, RPS27A, SAMHD1, SMYD3, SYT1, TUT7, UBB, UHRF1, WRN
